Paper: PMC7388309
Source: Rummagene, which extracts columns of genes from supplementary tables. Genes are given as human symbols even where the study used another organism, and not in the table's order.

Column: Supplementary_Data2.xlsx-DE_Gene_Analysis-Unnamed_0
Caption: was significantly higher in the remodeling scar than that in HS (Data S1 and **S2**)  Data S2
Genes (209): MMP11, CCDC8, PHLDA1, FOXM1, TNF, DLGAP5, COL12A1, MMP14, LMO7, APLNR, SMTNL2, EMILIN2, LCTL, MYH10, COCH, CDC20, FNDC3B, FBXO17, HINT3, CAVIN2, CCBE1, INHBB, ASPN, MYC, PRC1, KIF26B, VCAN, CPZ, ADAMTS8, DCT, ACTN1, IL33, IGSF10, TIPE2, HSD11B2, LIF, RELN, FST, ADAM12, COL11A1, TLCD2, PTPRT, SACK1D, WNT2B, SULF1, ADAMTS6, BTC, WWC2, C2, CD163, HIC1, SDC2, KCNK2, TMPRSS5, PTN, LTBP2, CPNE4, SCUBE2, EFEMP1, NAB2, PAMR1, FADS2, FBN1, ITGA11, ALDH1A2, LRRC17, SLC40A1, C1orf162, SERPINE1, GLIS3, ADAM19, CYP26B1, POSTN, JUN, FLRT3, LYN, ARHGAP24, SKIC3, EMILIN3, COL5A2, NDNF, KCTD11, PLEKHG4, ALOX15B, FRMD5, SPP1, ADRA1B, KLF6, COL8A2, COL27A1, FBXO10, NKAIN1, MAB21L1, PPP1R10, TENM3, DUSP1, EGR1, SCARA3, BST1, APOD, AMPH, IRGQ, PCSK5, NUAK1, COL8A1, NRK, CCNB1, CDO1, EYA2, PEG10, GAP43, KIF20A, NR4A1, KIF5C, CHST2, RPL31, CLEC4G, CALD1, THBS4, PRSS35, THBS2, ACAN, MRC1, TPM2, CRABP1, KRT78, CD274, ITM2A, ANGPTL2, CADPS, HEG1, SMYD3, FGF23, SRPX2, PLXNB3, HTR1A, HSPA2, NRP2, BNC2, CORIN, WDR72, PMEL, CD1C, SYTL2, NEXN, ABCA1, CENATAC, EDIL3, ATF3, NRXN1, MKI67, RAI14, TMEM263, BDNF, ADAMTS12, VASH2, MARCKS, GEM, C1QC, TGFB2, IGF1, KCTD19, MPEG1, PEG3, GET1, FCER1A, DUSP6, SIM1, ANGPTL7, JCHAIN, HGF, DENND5B, ZFHX4, PLEKHB2, PHACTR1, KLHL31, ADAMTS9, PTGS2, ADCY7, EREG, LGR5, CCL5, FOSB, F13A1, THBS1, PDGFD, STC1, MEST, SPON1, FOS, PENK, ROR1, ALDH1A1, ERG, CDH11, HSPB7, COL5A3, PLAUR, SH3RF3, NES, TYRP1, BTG2, PDPN, RHOBTB1, STARD13, AKAP12, IBSP, CHST10, TMPRSS4

Column: Supplementary_Data2.xlsx-DE_Gene_Analysis-Unnamed_13
Caption: was significantly higher in the remodeling scar than that in HS (Data S1 and **S2**)  Data S2
Genes (178): SLC7A10, TENT5B, VSIG8, CYP27C1, CHP2, SFRP4, NDRG1, DLL1, PNPLA7, PHYHD1, XDH, RFT1, TSPOAP1, COL28A1, MED10, BCAM, EPYC, KRT73, KRT72, MPZ, EML2, TNNT2, CHCT1, NEU2, H1-2, KCNMB1, KIF17, PIWIL1, BAMBI, DYRK2, FXYD1, FCGBP, ANK3, LTBP4, KRT25, C1QTNF4, PRSS53, AQP2, NPPC, CPVL, KRT14, DACT2, IL1R2, FABP9, SCAMP5, GJB2, SLC10A6, SPRR3, EXOSC10, BMP4, SLC2A1, PARD6B, FBLN7, CLCA2, DUOX1, SPTBN4, TAS1R2, KRTAP7-1, RARRES1, CRYAB, KRT1, TPD52L1, LYPD6B, RAMP1, USP35, COL6A5, IVL, TCHHL1, KRTAP11-1, KRTAP3-1, GRIP1, SLC25A38, HYI, IGFBP6, LAMC3, PODN, CELSR3, EGLN3, KRT75, TCHH, PLXNA4, SLC35E4, PDLIM3, MT-ND2, SELENBP1, KRT16, FGFR2, PADI3, EML6, NT5DC3, TNXB, EXOSC5, S100A8, CST3, THEM5, C11orf96, ACSM1, S100A3, BICDL1, CADM3, KRT32, SLC22A4, SULF2, CYP1A1, HK2, KRT35, WFDC5, KRT17, UCHL1, MAGI2, CES1, KRT71, FAM89A, CALML4, CNGA2, KRT39, CSTB, PDILT, ACE, CILP, ART1, ATP13A4, HAP1, MYOC, SERPINA9, DCUN1D2, CACNA1A, TGM5, PINLYP, LAMA3, FAM180B, RIMBP2, PEBP4, BNC1, CDK5RAP1, CRNN, NELL2, CSRNP1, CHAC1, CNTN1, CRLS1, S100A9, CD109, CFAP43, NKIRAS1, SLC6A11, PPIA, KRTAP8-1, DUOXA1, SNCG, CST6, DDIT3, PSORS1C2, KRT26, BHLHE40, OGN, IGSF9, OSBP2, CHI3L1, KRT85, PRR9, DES, ADGRG1, NFIL3, CCNL1, KRTAP16-1, SCN1B, KRT28, NPAS1, AGBL3, ATP1B3, MYH11, C1orf167, AKR1D1, MFAP5, ID2, DAPK2, TUBE1

Column: Supplementary_Data1.xlsx-DE_Gene_Analysis-Unnamed_0
Caption: signaling pathway, was significantly higher in the remodeling scar than that in HS (Data **S1**)  Data S1
Genes (150): ELMO1, SERPINE1, ASPN, TAGLN2, ALAS2, GREM2, FBN1, COL5A2, CDH6, TNF, LGR5, LRRC15, ERG, DST, GET1, PTAFR, GNE, PLOD2, DKK2, COL8A1, IL18R1, DDR2, CYP26B1, ADAM12, FIBIN, MAB21L1, COL10A1, IBSP, F13A1, KRT75, ABCA1, PTGS2, WWC2, ADAMTS6, ZBED6, POSTN, NEXN, FCER1A, CXCR4, MKI67, CPZ, EMILIN2, CBX3, FBXO17, NES, LYN, PENK, GLIPR2, MAPK4, NR4A1, FOSB, RGS1, COCH, BHLHE22, WIPI1, ADAMTS8, TWIST2, RACGAP1, SH3RF3, MYPN, SMYD3, THBS1, FNDC3B, FRMD5, SERPINB9, ACAN, FAM3C, STARD13, ANGPTL2, WNT5B, SOBP, RELN, DUSP6, DLL4, FILIP1, MYADM, PRSS35, CCNB1, NRP2, MLLT11, NFAT5, CORIN, GREM1, ITM2A, RHOJ, MEST, LIF, NUSAP1, CPNE4, CDO1, TNC, CCR5, PRC1, RPL31, SLC4A4, KCTD12, CD163, PPP1R10, MMP1, BTG2, MIB1, TCIM, MMP12, PLEKHB2, FRMPD3, SRPX2, GXYLT2, COL12A1, EGR1, HEG1, CCN1, CKM, PALLD, LHX8, LPXN, TGFB2, SPP1, ZACN, C2, GEM, ADAMTS16, PKD2, FOS, AKAP12, PTN, UST, STC1, MPEG1, CCDC8, PIMREG, LRIG1, SECISBP2L, ZFHX4, ROR1, MEIS2, CMKLR1, IL20, BACH2, KCTD11, IGSF10, PTPRJ, ST6GALNAC5, FHL1, JUN, GJA5, PEG3, NDNF, RRAD, PHACTR3, MEPE

Column: Supplementary_Data1.xlsx-DE_Gene_Analysis-Unnamed_13
Caption: signaling pathway, was significantly higher in the remodeling scar than that in HS (Data **S1**)  Data S1
Genes (234): HR, FXYD1, EFHD1, EVPL, HACL2, SLC6A2, ELL3, COL4A5, SNCG, ITGAE, COL6A5, FAM135B, KIF17, ECRG4, AP1G2, CATSPERG, NELL2, KRT1, MT4, PLB1, NECTIN1, FXYD3, DDR1, PDZK1IP1, TPD52L1, SFRP4, CELSR1, CSTB, VIPR1, CBS, HSD17B2, ARHGEF28, PDILT, SLC22A3, MAP3K6, HAP1, TRIM29, CD82, CSRNP1, MOCS1, CDH1, CST6, P2RX7, CDCP1, ISG15, UBE2L6, FBLN7, RAB25, ADGRG1, HDAC11, BICDL2, CA2, ADH1A, ZBTB16, PITPNM3, VWA2, FXN, MAPT, IVL, SORD, AGBL3, TNS4, PROM2, EPHA1, SLC24A3, AP1M2, RAPGEFL1, IL1R2, CD53, ETV7, ANK3, GSTM2, GNMT, DMPK, CAND2, BICDL1, DLK1, XDH, TFAP2B, INAVA, SFRP1, GABRD, HTR4, KRT85, SERHL2, CALML4, PEBP4, PHYHD1, NHSL3, PODN, H1-2, FGFR2, EML6, IL20RA, GPNMB, CAMSAP3, GDPD2, CLDN23, NT5DC3, IZUMO1, COL17A1, RARRES1, IRF6, HMGCS2, PPP1R13L, ALOX15B, CLCA2, DUOXA1, PLA2G4D, F3, ABTB2, PIWIL1, SLC2A1, USP35, UCHL1, TRMT9B, GDA, FAM89A, TJP2, COL26A1, LAMC3, CST3, KRT13, IFNLR1, CYP1A1, PHLDB3, PARD6B, ENPP3, C5orf46, TSC22D3, ANK1, ALB, ACSBG1, LTBP4, DDB2, SLC6A11, KRT5, SPTBN4, GDF10, CHCT1, TTC22, AQP2, IRF7, H2BC14, LAMB3, CYP4B1, NKIRAS1, RCE1, RORC, FERMT1, CBLC, TGM3, PC, WNT4, ALOX12, IL17RE, ARG1, HYI, PPIA, RPL32, ENOSF1, MAML3, SEMA4A, PSORS1C2, IDNK, COASY, KRT2, TSGA10IP, CES1, TNNT2, H1-4, RAMP1, RPL18A, FAM180B, FOXN1, RASD2, SERPINA9, DUSP9, SCN4B, MAL2, L1CAM, EXOSC5, PAFAH2, ITGA3, PAPLN, DUOX1, DSP, OASL, CRACDL, ACKR1, FCGBP, ALDH5A1, CHP2, PRXL2A, BCAM, CPVL, RBP1, ART1, SYT13, CACNA1A, FAT2, PKP1, THEM5, TP63, RHBG, XYLB, EPHB6, MLXIPL, COL4A6, ACSM1, CNDP1, EXTL1, HSD17B7, MYOC, PHOSPHO1, EPYC, SPRR3, NAPRT, KRT32, EML2, EPHA2, PSAT1, MRM1, MFSD6, CDK15, KY, TMEM54, SCIN, SGPL1, SLC6A12, TUBE1, TSPEAR, NECTIN4, TLX1
